Paper: PMC8290278
Gene lists read by software from the paper's tables and supplementary files (Rummagene). Names were converted to human gene symbols, whatever the organism studied; row order is not kept.

Column: koab092.nxml--Unnamed_3
Caption: subunits (Figure 1, Supplemental Movie S1), including 14 core subunits and 33 accessory subunits (**Table 1**)  Subunits of Arabidopsis and Polytomella Complex I shown in Figures 1 and 2conservedaccessory subunits(9)13 kDa18 kDa39 kDaB8B13B14B14.5aB17.2SDAP-2conserved accessory subunits (18)15 kDaAGGGASHIB9B12B14.5bB14.7B15B16.6B18B22ESSSKYFIMNLLMWFEPDSWPGIVSDAP-1
Genes (9): MT-ND1, MT-ND2, MT-ND3, MT-ND4, MT-ND4L, MT-ND5, MT-ND6, NDUFS7, NDUFS8

Column: koab092.nxml--Unnamed_4
Genes (17): NDUFA1, NDUFA11, NDUFA12, NDUFA13, NDUFA2, NDUFA5, NDUFA6, NDUFA7, NDUFA8, NDUFB1, NDUFB10, NDUFB11, NDUFB2, NDUFB4, NDUFB8, NDUFB9, NDUFC2
